Paper: PMC3492444
Source: Rummagene, which extracts columns of genes from supplementary tables. Genes are given as human symbols even where the study used another organism, and not in the table's order.

Column: pone.0048751.s003.pdf-0-Node_gene
Caption: for genes between patient groups were compared to the random distribution to generate P-values (**Table S2**)  Data of interaction network analysis. To determine the genes and their interactors that significantly discriminate between individuals who demonstrate AD pathology versus those without such lesions we used a non-parametric test. Each gene was assessed for the difference of the Pearson Correlation Coefficient (PCC) of each interaction. Then, the average difference of the absolute value (avg_abs_diff) for the gene and each of interactors was calculated. To determine if the deviation in correlation between the two groups is significant we randomly reassigned the patients to the two groups 1000 times and recalculated the avg_abs_diff. Therefore, the p-value of each gene was given as the frequency of the random avg_abs_diff being greater than the real avg_abs_diff divided by 1000. Original_avg_abs_diff, real average difference of the absolute value of PCCs between (CP-AD + P-AD) vs. N; Degree, number of connectors of a node (gene); Times_greater (in 1000), frequency of the random avg_abs_diff being greater than the real avg_abs_diff.(PDF)  Click here for additional data file
Genes (36): ACTR3, ARPC3, ATF7IP, ATP1A1, BCL2, BLNK, CCNT1, CHUK, DDX20, EGFR, ERG, ETS2, GNA13, GRN, GTF2H1, IL6ST, ITGAM, LMO7, MAP1A, MRPL53, MYO5A, NCOR2, NPR1, NUMB, OTUD4, PGAP1, PLP2, PPP1CA, PRKCE, PXN, SH3BP4, STK24, TRIM27, USP7, XPOT, ZMYND11

Column: pone.0048751.s003.pdf-1-Node_gene
Genes (37): ARCN1, BZW2, CCR1, CCSER2, CRKL, CYBA, DNAJA3, EFTUD2, ERC1, ETNK2, EVL, FTSJ1, GNL3, GTF2E2, H2AZ1, HAT1, IQCE, ITM2B, KMT2A, LTBP4, MAP7D1, MMP12, MSL1, NCOR1, NRXN3, PSTPIP1, RB1, RNF40, SRP9, STAG2, SYNE1, TEX2, TUBA1B, UBE2A, USP20, WDR48, ZBTB17

Column: pone.0048751.s003.pdf-2-Node_gene
Genes (37): AASS, AHSA1, AKAP8L, ARMC6, ASXL1, ATIC, ATM, BPTF, BRAF, BRWD1, CCT2, DDX1, DDX52, DNM2, ERCC3, GAB2, GTF3C4, HACL2, HLTF, HNRNPA0, HSPH1, IL1B, KIDINS220, KPNB1, KRT1, MDN1, MFHAS1, MLH1, PIK3CB, PPP2R1B, RAD1, RBFOX2, SDF4, SLC25A11, SQOR, TOP2A, UBR4

Column: pone.0048751.s003.pdf-3-Node_gene
Genes (37): ADIPOR1, AIFM2, CALCOCO2, CDV3, CNOT4, CREB3, DNAJB6, E2F1, EIF4ENIF1, FASTKD2, FERMT3, FUBP1, GEMIN5, GPC4, KIT, KNDC1, LRPPRC, LYAR, MAP2K1, MOGS, MSH6, NPTX2, PDS5A, PLOD3, PRKDC, RACK1, RAD18, RIF1, RPRD2, SMAD3, SMARCAD1, SRPX2, TIAM1, TRIM21, UBA1, UTP15, XPO7

Column: pone.0048751.s003.pdf-4-Node_gene
Genes (37): ACP5, ARFGAP1, ASAP1, ATP5MF, ATP6V1H, BAHCC1, BRD10, BTAF1, CBL, DCAF16, DNAJA2, EPHB6, ERBB3, ETV6, EXPH5, FOSL2, GEMIN4, GTF3C1, IPO7, LBR, LRP1B, MYCBP2, NOL9, OAT, PADI2, PDLIM4, PGD, PLAU, PLAUR, PPP2R2C, PPT1, PTPN14, RANBP2, SLC25A12, SMARCA4, SPAG9, STAT3

Column: pone.0048751.s003.pdf-5-Node_gene
Genes (37): BRF2, BUB1, CCN1, CLPB, EHHADH, ELP1, EPOR, ERCC5, EXOSC1, FAF2, FANCI, FZR1, IL16, IPO13, ITGB1, MAP1LC3B, MAP4K5, MSH2, MYC, MYO1D, NEDD9, NOP56, PABIR2, PFDN5, POLR2A, PPP1R15A, PSMC2, PSMD2, PTGES2, PTPN12, RELB, RIOX2, SEC11C, SMTN, SNRNP70, TCF12, TNFSF10

Column: pone.0048751.s003.pdf-6-Node_gene
Genes (37): ADAP1, AP3D1, ARL1, CCT5, DDB1, DDX21, DDX24, DOCK7, EP400, GAD1, GTF3C3, IMMT, LAS1L, LIMK1, MAP4K4, NEK6, NUP188, P3H1, PCBP1, PECAM1, PLOD2, PPP2R1A, PSMD3, PTP4A3, PTPN11, RBM10, RFC2, SCD, SH3RF1, SORBS1, TMEM33, TRAK1, TRMT1L, TRRAP, UBR3, ZC3H7B, ZNF106

Column: pone.0048751.s003.pdf-7-Node_gene
Genes (37): ACTL6A, ATP5PO, CHST15, DNAJB11, ELF3, EP300, HCK, IL4R, KALRN, KANK2, KPNA6, MAST4, MCM7, MRPL14, NEK9, NUP133, NUP93, OBSCN, POLD1, PPIP5K2, PPP6C, PTPN18, QPCTL, RAPGEF1, RPL3, SBNO2, SEC31B, SF3B1, SHC1, SMARCB1, SNX19, TAF2, TTN, UNC45A, WDR77, XPO5, ZC3H18

Column: pone.0048751.s004.pdf-1-Gene_Symbol
Caption: individuals. Differentially expressed genes (DEGs) with their fold change and P-values are listed in **Table S3**  Identification of the differentially expressed genes related to AD neuropathology (npADGs). Genes identified by Student’s t-test are listed according to P-value and the fold change of gene level from the clinic-pathological AD samples + pathological/preclinical AD samples (CP-AD + P-AD) compared to normal samples (N). Genes were considered differentially expressed at P-values of ≤0.01. Abbreviations: ORESTES, Open Reading Frame Expressed Sequence Tags identification. GeneBank, accession number at the GeneBank. Entrez Gene, accession number at the Entrez Gene.(PDF)  Click here for additional data file
Genes (34): ABHD3, ACTN1, AFF3, ATP6V0B, BEND5, C11orf87, DEF6, FYCO1, GRIK5, ICMT, IFNGR1, IQCE, ITGAV, KPNA6, LBR, NNT, NUP50, ORMDL1, PLP2, PRKCE, PTPN12, RAE1, SAP30L, SPG11, SPRYD4, STK24, TIMM9, TRRAP, USP14, WRNIP1, ZNF394, ZNF559, ZNF576, ZNF84
